Gene lists read by software from the paper's tables and supplementary files (Rummagene). Names were converted to human gene symbols, whatever the organism studied; row order is not kept.

Genes (56): ADAR ADARB1 ADARB2 ALKBH5 CBLL1 CFI CLP1 CPSF1 CPSF2 CPSF3 CPSF4 CSTF1 CSTF2 CSTF3 DKC1 ELAVL1 FIP1L1 FMR1 FTO HNRNPA2B1 HNRNPC IGF2BP1 IGF2BP2 IGF2BP3 LRPPRC METTL14 METTL16 METTL3 NUDT21 PABPN1 PCF11 PUS1 PUS3 PUS7 PUS7L PUSL1 RBM15 RBM15B RPUSD1 RPUSD2 RPUSD3 RPUSD4 TRUB1 TRUB2 TUT1 TUT4 TUT7 VIRMA WDR33 WTAP YTHDC1 YTHDC2 YTHDF1 YTHDF2 YTHDF3 ZC3H13
Column: mmc2.xlsx-Table_S1-Table_S1_The_information_of_56_RNA_modifying_enzymes_related_to_Figure_1

Genes (315): AADAC ACOT7 ACTA2 ACTG2 ACTL6A ACTR5 ADRB2 ADRM1 AGMAT AGPAT5 AHCY AJUBA ALYREF ANKRD35 ARL5B ASF1B ATAD3A ATIC ATP1A2 ATP4A AURKB BCL2L12 C1R C7 CAND2 CCDC77 CCDC86 CCDC9B CCNB1 CCNB2 CCNE1 CCR7 CCT2 CCT4 CCT7 CD48 CD52 CD79A CD79B CDC20 CDC25B CDC45 CDCA2 CDCA5 CDK2 CDK5RAP1 CDKN3 CENPH CENPN CEP72 CKAP2 CKAP5 CKS1B CLDN18 CLDN7 CMSS1 CNTNAP2 CPNE1 CPQ CPSF1 CPSF3 CSRP1 CSTF2 DAP3 DBNDD1 DCTPP1 DCUN1D5 DDX56 DHCR24 DHX9 DLGAP5 DNMT1 DPH2 DSCC1 DYNC2I2 E2F2 EFEMP1 EIF3B EIF5A EIF6 EPHB2 ERBB3 ESPL1 EVL EXOSC2 EXOSC5 F12 FAM110A FAM229B FARSA FASN FBXO5 FEN1 FKBP4 FLNA FOXP2 FOXRED1 GAS1 GAS7 GCHFR GINS2 GINS4 GLDC GNL3 GPM6B GPR183 GPRASP1 GTF2IRD1 GTPBP4 GUCY1A1 GUCY1B1 GYPC HAT1 HELLS HJURP HKDC1 HMGB2 HSPA14 HSPA4 HSPB2 HSPD1 HSPE1 HYOU1 IARS2 IGF2BP2 IGF2BP3 IGFBP7 IL1R1 INCENP IQGAP3 ISM1 JADE3 JAM3 KANK2 KCNMA1 KCNMB1 KNSTRN LMO3 LPP LRPPRC LRR1 LRRC42 LRRN4CL LSM4 LY86 LYAR MAD2L1 MAGEA1 MAN1C1 MANEAL MAP7 MATN2 MCM5 MCM6 MEIS1 MEOX1 MMACHC MRPL12 MRPL19 MRPL42 MRPS12 MRPS17 MRPS26 MRTO4 MSH2 MSRB3 MTBP MTFP1 MTHFD1 MTHFD2 MXRA7 MYBL2 MYC MYOT NASP NAT10 NCALD NDC80 NEGR1 NEK2 NELFCD NIP7 NIPSNAP1 NOC2L NOL11 NOP58 NOVA1 NPM3 NRXN3 NUCLEOLIN NUDCD1 NUDT5 NUF2 NUP37 NUP43 NUP85 NUP93 ODC1 ORC6 PA2G4 PAFAH1B3 PAICS PAK1IP1 PCDH7 PCNA PENK PFAS PKMYT1 PMAIP1 PMP22 POLA2 POLR1B PPIH PPP1R14A PRIM1 PRKAR2B PRMT5 PRR11 PSMD3 PSRC1 PTCHD1 PTGER3 PTGES3 PUF60 PUS1 PUS7 PUSL1 PVR PYCR1 QPRT RAD21 RAD54L RAE1 RAMP1 RAN RANBP1 RANGAP1 RBL1 RBPMS RFC3 RNASE1 RNASEH2A RPP40 RRM1 RRP15 RRP9 RUVBL1 S1PR3 SAAL1 SAC3D1 SBSPON SCD SCN4B SERPINF1 SF3B3 SHE SLBP SLC1A5 SLC25A39 SLC2A1 SLC35F2 SLC52A2 SNORC SNRPA1 SNRPB SNRPN SORBS1 SPDL1 SRD5A1 SRPK1 SSRP1 STIP1 STK35 STRIP2 TACC3 TEAD4 TFAP2A TFDP1 TFRC TICRR TIMP2 TIMP3 TK1 TMEM119 TMPO TMT1A TMT1B TNFRSF17 TOMM34 TOP2A TRIB3 TRIM28 TRIP13 TSPAN6 TUBB6 TUBG1 UBE2C UBE2T UNG UST UTP18 UTP6 VIM WDR12 WDR74 WDR75 XPOT YDJC YEATS4 YTHDF1 ZCCHC24 ZIC2 ZNF165 ZNF521 ZWILCH
Column: mmc3.xlsx-Table_S10-Table_S10_Univariate_Cox_analyses_result_of_315_differentially_expressed_genes_DEGs_related_to_the_STAR_Methods

Paper: PMC10839690
